Paper: PMC3431263
Gene lists read by software from the paper's tables and supplementary files (Rummagene). Names were converted to human gene symbols, whatever the organism studied; row order is not kept.

Column: 1752-0509-6-50.nxml--Up-regulated_genes
Caption: expressed. The analysis showed that 90 and 135 glycoproteins were differentially regulated in the HOS/1**4**  Top 10 up-regulated glycoproteins in SaOS-2/LM7 modelVIMTPM1ALBODZ3KRT5WDR49A2MNESCAL2ANXA5
Genes (10): FIBIN, MUC15, NES, PLPPR4, PTPRB, PTPRR, SYK, VAMP8, WDR72, WIF1

Column: 1752-0509-6-50.nxml--Gene_Symbol
Genes (9): CANX, EIF3A, EIF4A3, ENO1, GAPDH, GLUD1, LDHB, PSME1, YWHAQ

Column: 1752-0509-6-50.nxml--GeneSymbol
Genes (9): A2M, ALB, ANXA5, CALB2, KRT5, NES, TPM1, VIM, WDR49
